Gene lists read by software from the paper's tables and supplementary files (Rummagene). Names were converted to human gene symbols, whatever the organism studied; row order is not kept.

Genes (8): ATM, EGLN1, PTPN11, EZH2, ATR, PLK4, USP1, SMARCA2
Column: fonc-14-1460412.nxml-Table_1-Synthetic_lethal_target

Paper: PMC11625670
